Paper: PMC10235026
Source: Rummagene, which extracts columns of genes from supplementary tables. Genes are given as human symbols even where the study used another organism, and not in the table's order.

Column: 41598_2023_Article_36143.nxml--Gene_symbols; 41598_2023_Article_36143.pdf-2-Unnamed_4
Caption: Of the total of 1**2**  Detailed information of candidate SNPsTMEM258UNCXFADS1TMEM128RGS12GPHN, TMEM229BSOX11RERG
Genes (7): FADS1, RERG, RGS12, SOX11, TMEM128, TMEM258, UNCX
